Paper: PMC7041299
Gene lists read by software from the paper's tables and supplementary files (Rummagene). Names were converted to human gene symbols, whatever the organism studied; row order is not kept.

Column: 12859_2020_Article_3368.nxml--Gene
Caption: We listed the statistical significance of the selected genetic features in Table **3**  The statistical significance of genetic features selected by GenEpi in predicting patients with ADMICBaTOB2SYT6CLEC16ABACH2APOECACNA1EVSNL1ADAMTS12PARVALINC00299TNKS2
Genes (9): ADAMTS12, APOE, BACH2, CACNA1E, CLEC16A, PARVA, SYT6, TNKS2, VSNL1
